Paper: PMC8235002
Gene lists read by software from the paper's tables and supplementary files (Rummagene). Names were converted to human gene symbols, whatever the organism studied; row order is not kept.

Column: genes-12-00949.nxml--Genotype
Genes (5): EXOSC10, LEP, LEPR, MC4R, TEAD1
